Gene lists read by software from the paper's tables and supplementary files (Rummagene). Names were converted to human gene symbols, whatever the organism studied; row order is not kept.

Genes (21): ARFGEF3 BCAN CNGA2 CZIB DCC DNPEP FAT1 IFNA5 KIAA0586 KIF1C LOXHD1 MYH8 NUP58 PTPRQ RELN RETREG1 RTTN SLC7A2 SREK1IP1 TLN2 ZHX2
Column: v319.xml-Table_1-Unnamed_0

Paper: PMC10932857
